Paper: PMC6858390
Source: Rummagene, which extracts columns of genes from supplementary tables. Genes are given as human symbols even where the study used another organism, and not in the table's order.

Column: 12031_2019_Article_1411.nxml--Gene
Caption: patients. We have analyzed samples from a previously published case-control study (Wuolikainen et al. 20**1**)  Protein and peptide panel for MRM assaysCHGBCTSDPARK7GBAGPNMBUCHL1
Genes (6): CHGB CTSD GBA1 GPNMB PARK7 UCHL1
